Paper: PMC11061367
Gene lists read by software from the paper's tables and supplementary files (Rummagene). Names were converted to human gene symbols, whatever the organism studied; row order is not kept.

Column: Table_1.docx-0-Antigen
Genes (8): C3, CD19, CD27, CD4, CD55, CD59, CD8A, NCAM1
